Paper: PMC13213619 (part 4 of 6)
Source: Rummagene, which extracts columns of genes from supplementary tables. Genes are given as human symbols even where the study used another organism, and not in the table's order.

Column: NIHMS2161455-supplement-MMC3.xlsx-5_Rat_myeloid_DEGs-gene
Genes (2437): NIP7, VAT1, SMC4, HP1BP3, PMVK, ARL8B, PSMB3, LY6E, PTTG1, SMIM14, PPM1G, PGLS, IFRD1, HERPUD1, ST13, PKN3, PET100, MALT1, MRPL12, NDUFA2, MRPL34, PABPN1, COQ10B, NCLN, RPL13A, MRPL28, NAPSA, PSMG3, ADGRG6, CTSZ, GMFG, R3HDM4, POLD4, DNAJC3, SLC7A5, EIF3M, FUS, RPL23A, CD80, BIN1, NUAK2, RPA3, PABPC1, CCDC124, P4HB, MEA1, FLOT2, POLR2K, SRSF1, GLRX2, PGP, RAD23B, ARHGDIA, TUBA4A, ORAI1, PHIP, PLK3, CCR1, RPL19, TIMM23, TXNIP, CTNNBIP1, BTG2, CREB3, CD48, RPL29, CD63, SLC25A24, BCL2L11, C5AR1, RAB21, PRDX6, LYAR, RNF187, CTSS, PSMA7, RCSD1, COP1, RPS25, CTCF, SVBP, MORF4L2, ARL6IP5, STX11, VCF1, CREBBP, MAN1A1, PPP1R12A, SGTA, TMEM165, MRPL45, MTFR2, CD59, AURKAIP1, GXYLT1, UAP1, MAGOH, GTF2B, MKNK2, CREM, NFU1, RNF5, ADRM1, FKBP4, PAPOLA, ABRACL, BCAP29, VDAC1, INSIG1, NACA, RNASEK, CTSC, FABP5, BHLHE40, CFH, ENO3, RPS8, SELENOH, GNG2, NUCLEOLIN, COX17, EEF1A1, RPS29, TES, MRPS6, ATG101, UBL4A, P4HA1, GLO1, PALM, RPL18, GM2A, HYPK, PRPF38B, SLAIN2, CUTA, NDUFS3, CCT7, GRK2, ALAS1, SKIL, NDUFB5, UBE2S, GLUD1, TMED10, S100A11, CITED2, PPP1R10, RABGGTB, SNX6, TIMM8B, MRPS17, YBX1, BNIP3L, CACYBP, MT-ATP8, EIF4E, LGMN, PSIP1, BCAS2, RAMP1, SERBP1, FAM89B, THRAP3, OAF, DCTN2, ATP6V1B2, CORO1C, PSMD12, MACROH2A1, ASGR2, REL, CLTC, ADH5, CEBPE, DUSP2, OST4, COX7B, SLC3A2, BUD31, RELL1, MID1IP1, FAM162A, SERF2, EHD4, RRBP1, NUCB2, YBX3, NOP10, SLCO3A1, GABARAPL2, TPRG1L, UBE2J1, ANAPC13, SH2B2, SHISA5, GGH, HMGCR, YY1, UBE2Q1, RBM26, TYROBP, RPL14, APBB1IP, GUK1, MRPS25, CXCR4, YIPF5, HSPBAP1, SRSF2, CLINT1, CLEC10A, RAN, PRTN3, SNRPA1, CCDC47, CYP51A1, DEK, TSPAN3, FTH1, ELF1, AGPAT4, ETS2, ING1, MAPRE1, DEFA5, GTF2A2, CUL3, GLRX, ARPC5L, NKTR, ZFP36L1, PRELID1, DPM2, ACOT7, POLR2C, PLA2G7, GPR183, BAZ1B, SUMO1, RAB5C, IL21R, NDUFB7, AVPI1, AKNA, PRPS1, CCND3, TRAPPC6A, KMT2E, ASRGL1, RTF1, PPP6C, PSMC6, ATP6V1G1, RAF1, H2AZ2, LMO2, TPR, NEDD8, SMCO4, ZRANB2, PPM1M, SMC3, DYNLL1, CMPK1, UBE2G2, VAMP3, SAR1A, MT-CYB, ILK, DPP7, GOT1, ROCK1, PSMB5, NUDT2, PCNA, CCR5, TOMM7, MT-ATP6, PLBD1, NUCB1, NDUFS5, MAP4K1, LAT, COX5B, GFI1, LIMA1, SCP2, MRTO4, FGR, TMEM223, ARHGDIB, MAP2K2, SDC4, RSRP1, MCM5, RHOA, TMSB10, ELOF1, IFIT3, LSP1, ARHGAP18, IAH1, SH3BP4, SLC20A1, NUP54, UBE2M, NDUFV2, INPP5D, HIC1, DGKZ, SPG21, FCF1, METTL9, FUT2, TACC3, ATXN7L3B, UBE2Z, UBE2J2, MRPL33, UQCRC2, DNASE1L1, RPL4, RALA, LENG8, UBE2D2, XTBD1, SLC38A2, ME2, SUMO3, CANX, CHD2, PLIN2, FILIP1L, ZC3HAV1, SDF2L1, DNMT1, MATR3, RAB11A, NLRP3, ATP6V0D1, PITPNA, MARCKSL1, OXA1L, DNAJC1, FBXL5, FAM107B, COX7A2, PDHB, NFKB1, HDHD2, REXO4, ATP6V1F, RPS20, LAMTOR5, GTF2F1, ESRRA, ZMAT2, H3-5, U2SURP, ATF1, DDX3X, TARS1, VPS35, MVP, EEF1G, NSA2, FAM241A, RPS3A, TMEM134, NOLC1, CFP, TOMM5, TLE3, SKAP2, RPIA, SPR, VCP, PA2G4, LGALS1, BTG1, BCL2A1, MRFAP1, PPP1R18, IFITM1, SMAGP, TPM4, COMMD9, PNN, MRPL53, MX2, ARPC1B, SNX20, ZFAND6, CYBB, BIRC2, SLK, DNAJA1, TXNL4A, SNRPG, EIF4B, NDRG1, TLR2, SDHB, PGK1, MRPS23, ARHGEF1, SIRT7, NCK2, RAC1, SP110, SELENOF, KPNB1, RPL28, VPS36, RPS7, IL2RG, CD81, CAPG, JUN, EIF5B, C1QBP, PSTPIP2, SKP1, CEBPG, CCL22, WASHC3, UGCG, TMEM248, NSMCE4A, SARNP, GCH1, TIMM17A, SLC35H1, ARPC2, PTTG1IP, CBFB, UQCC2, RASSF3, HSPH1, RABAC1, RASSF4, ARGLU1, DDX56, SRSF4, DYNLT1, RBM3, RBPJ, BIRC5, CARHSP1, SEC61A1, YWHAB, BCAP31, LSM7, CALM1, MIER1, HNRNPD, CHEK1, GRB2, RAB7A, ASMTL, RPS16, PFDN2, ENY2, FAM110A, ANXA5, METAP2, FXYD5, ADCY4, SLC71A2, HNRNPAB, PROM1, ADGRE5, RAB28, MGAT2, CLPTM1, RPL10A, RNPEP, B2M, CYTH2, RGCC, COMMD3, GMPS, YPEL3, COTL1, RNASET2, DUT, BLNK, NPM1, ATP5MG, ANAPC5, CD24, CAST, ARPC4, ARID5A, SERP1, NDUFA8, FCGRT, SLC16A3, PSTPIP1, NUBP2, SUPT6H, MYO1G, MRPS12, MSN, DNAJB4, HINT2, S100A9, NAAA, CSK, CSNK2A2, ST8SIA4, NFKB2, ADIPOR1, EIF4G2, UGP2, SEC62, CBX3, CDKN1B, TXN2, LHFPL2, SRSF5, SNRPA, NUDT9, TCEA1, CRCP, IQGAP1, IDH3G, CCDC12, ATF3, ATP5MF, MRPS28, SNF8, RPL18A, SLTM, ANAPC11, SURF4, IRF8, ARF6, COMMD6, TNFAIP8, MRPL14, SYF2, PTPRE, GPD2, CTSB, LUC7L, RPS2, CDK2AP1, BRI3, SNRPD3, CSNK1G2, PSENEN, AGTRAP, LYSMD2, TAF3, CLIC2, HDLBP, RPL6, TXN, HIGD2A, TSPAN13, PSMD6, SS18L2, SSR2, LST1, RNF7, CAP1, SPI1, ETF1, DAPP1, CD164L2, CCT4, CDV3, PDCD6, H4C2, RPS15, TGM2, HIGD1A, EFCAB14, PSME2, CXCL1, MDM2, ARF5, TMEM14C, PLAAT3, UNC119, DEGS1, BANF1, NDUFS8, SRSF7, CGGBP1, AKT1, DDA1, OTUB1, PTPRC, RRAGC, H2AZ1, NUS1, GLRX5, ATP5ME, ASL, SLC25A4, TPMT, MS4A6A, FARSA, ZCRB1, ATP5PF, CAPZB, IER5, PLEKHJ1, EHD1, HMG20B, ZFP36, EIF2S1, ARHGEF2, ISCU, SPPL3, FLOT1, GRINA, CD37, ADA, UBE2D3, IRF1, GGTA1, CFLAR, SRP19, DDX46, CST3, HACD2, POLR1D, MLF2, NRROS, NDUFAB1, CLTA, MED13L, SDHC, LY86, SLC38A1, DYNLRB1, IFNGR1, MVB12A, DAD1, C3, ID2, RUNX1, NAGA, CLEC12A, GCHFR, CLTB, RPLP0, RIN2, PRKCD, STX8, RALY, PSMD4, CSF1R, EIF1, VEGFA, MT-CO3, EIF4A1, TGFB1, SAMM50, ARF3, CCL4, PPIL4, CD99, CFD, RPS19BP1, RBCK1, CDC42EP3, TRIP12, JUP, RRP1, GOLPH3, PIN4, TCP1, ACTB, PURB, PSMG4, EMC4, CSDE1, PRODH2, RPN2, FXYD2, QPCT, CYRIA, TSPAN2, TOP1, DERL1, HOPX, GPX4, CD86, RAB11FIP1, ACTR3, TUBB, CDC42SE1, DNAAF2, MKI67, GLTP, UBAC2, TECR, COMMD4, SAP18, MTMR14, COX7C, SMIM3, CCDC88B, RANBP2, ABHD17B, CORO1B, VAPA, SIDT2, HAVCR2, IFNGR2, TUBB6, UQCRC1, CRLF2, RALBP1, FUCA1, NARS1, NELFE, BTF3, MTA2, MRC1, MRPL18, SFT2D1, LBP, RPS23, VDAC2, MARCKS, SLC25A39, HDAC1, KLHL8, OS9, TTYH3, MBD3, ANXA7, ASS1, ANKRD13A, ANKRD11, ABHD17A, TMEM230, ANXA4, SELENOM, AKR1B1, CTDNEP1, CDC5L, ZFP91, SRPK2, EIF3D, ACTR10, EIF3J, SNRPD1, RPL26, AZIN1, RPS27A, CEBPA, PAICS, RGS10, MAPKAPK3, RPL23, CACNB3, DHRSX, SNX2, CDC42, ADPGK, SMAP2, RBX1, TBC1D17, NOP53, TGFBI, CDK2AP2, MITF, NKG7, MRPL57, MYCBP, GPS1, MRPS34, GDA, APH1B, LDHA, CCL3, ARPP19, STUB1, ORM1, ANP32B, RASGRP2, SLC48A1, SMN1, CCNL1, RPS12, GDF15, KLF6, IMP3, ITM2C, PTMS, RPL12, PIK3R5, ATP6V1D, ATP5F1B, WAS, CAPZA1, NEURL3, MXD1, ELK3, PKIB, DYNC1I2, UTP3, GATD3, TIPE2, URI1, HCLS1, SPP1, PDE4B, CDK11B, AP2B1, TIPARP, UBA5, HNRNPL, WDR83OS, RTRAF, DUSP5, SCPEP1, ATP5MK, MCM3, CISD2, SMOX, MPO, DDOST, WDR43, TOB1, TNPO3, LMAN2, NOP58, SRGN, GLMP, TBC1D8, CNBP, MTHFD2, ZC3H15, LRRK1, CDC34, RPS24, MT-ND1, PSMD11, ACAP1, SEMA4A, ACADL, HDDC3, CAPN2, SUGT1, PRR13, TMEM179B, EXOSC5, ARF4, SOD2, MRPS24, OXR1, SUPT4H1, LCP1, NDUFS7, LUC7L2, NR1H2, NAA20, EIF1AD, NECAP2, GON7, NUBP1, UBL5, CD164, GMNN, LSM8, LCP2, GADD45B, MAP2K1, NUTF2, HK2, RPL36A, EIF3F, C12orf57, PIK3R1, PIN1, RPS27, SUMO4, MAEA, RTN3, IFI27, GSTP1, RPS5, LITAF, NONO, JPT2, PCM1, UNC119B, ST3GAL4, MORF4L1, TUBB2B, ATP1A1, GPR4, ATIC, MAPK6, PICALM, ELOB, TMEM97, STIP1, PCBP2, H2AJ, TMEM243, ROGDI, PSMD2, OLR1, TAGLN2, PPP2R5A, CALM3, CUEDC2, POLR1F, POLR2J, ABI1, NAA38, NCOA4, MICOS10, ATP6V1E1, MICOS13, RIOK3, CASP1, AKIRIN1, EIF3K, GPBP1, ACO2, USP1, PTGES3, TRIM28, UQCR10, TUBA1A, SCIMP, EBI3, CD300LB, PDRG1, NDUFC2, TIMP2, CHP1, LSM12, YWHAZ, SEC61G, PTPN2, JAK2, SNRPB, SH2D5, TMEM50A, PLTP, CCT5, TMEM147, MRPL13, PSMD7, MRPL54, HSPE1, RAB6A, NIBAN2, FOSB, G3BP1, SIRPA, DDIT3, RILPL2, SRI, HNRNPA1, EEF2, CD302, HK3, EML4, ACTG1, SPPL2A, TAF7, VSIR, SF3A1, PRDX4, ARHGAP9, LSM4, DGAT2, RAB4B, JDP2, MAFG, STMN1, DDRGK1, EIF4A2, SIN3B, KPNA1, OSTC, USO1, PPP1R2, SSU72, NET1, PLD3, HTATIP2, CORO1A, SLC25A5, TMEM123, CNPY3, CLEC4E, CST7, PSMD8, NCOR1, PSMD3, AIF1, EIF4H, RPS15A, CMIP, CKS2, RPL9, PPP4R2, PTOV1, SPIN1, LMNA, UNC93B1, CTSD, LRRFIP1, GNA15, CCM2, MAGT1, MTCH2, RHOB, RPS6, NCKAP1L, TPD52, SEM1, SNX8, S100A8, PSMA4, CDK6, CYFIP1, ARRDC1, RPS18, RPS10, EIF1B, WDR55, FLII, NANS, NAP1L4, PSMB2, CALR, TAF13, GNB2, MAN2B1, SAE1, MRPL32, MIX23, MT-ND4L, CCL17, CHIC2, UBE2R2, HSPA4, TBC1D1, PIM3, HMGB2, USE1, RPL36AL, CLK1, IL7R, GRHPR, COMMD8, EAPP, RAB14, CYRIB, ATP6V0B, UIMC1, CLK2, NDUFA5, CEBPB, FKBP1A, NME1, MT-ND6, KGD4, PHYHD1, GNG12, KRAS, C1QA, PARK7, KCMF1, GFUS, UBE2E3, RAB5IF, PACSIN2, STARD4, OTULIN, MRPL27, LPCAT1, PTAFR, RNPS1, RAB24, ELL2, MT-ND5, DAP, LRRC8C, TRABD, PNRC2, PHF14, MED10, PLSCR1, SNRPD2, AGA, SLC28A2, CCDC59, FN1, PSME1, CFDP1, TNNI2, DNAJC8, NASP, RRAS2, CARD19, ZMIZ1, ARL8A, GNG5, PSMB9, CSNK2B, SQSTM1, CSRNP1, MVD, CCNYL1, PKN1, SNRPB2, PPP4C, RAPGEF6, MAFF, MYL12A, EZH2, PRKCSH, FH, NUCKS1, COX6B1, PVR, CTSE, TFDP1, TGIF1, FMC1, IL4I1, NDUFB10, MRPL17, ERO1A, RBM38, ALYREF, ATP5IF1, KIF3A, LAD1, NDUFB9, MATK, DOK2, PFN1, ANXA11, NDUFA11, EIF3B, HSD17B11, ITGB1, LYL1, NOB1, DDX41, CHCHD1, JAML, MYL12B, KDM6B, F11R, RPL10, PLEKHB2, TMOD3, AKR1A1, ROMO1, ZFAND2A, HEXIM1, CNDP2, KCNN4, CBX5, CD74, MDH1, ATP1B1, DPY30, DNAJC2, HPF1, UFC1, SPC24, TOX4, UBE2L3, BRD7, ADCY5, DHX15, NPEPPS, SEC11A, DRAP1, LY75, HADHA, ITGB7, CHMP5, MREG, PSMB7, TNFSF13, RASSF1, WAPL, TAP1, RBBP4, LSM14A, FBL, GBE1, PMF1, MCM6, PDCD4, NMD3, CETN2, CDK5RAP3, TSSC4, UTP11, TALDO1, POFUT2, SLC39A7, MNDA, LGALS3, DNM2, ETFB, CTR9, MAPK3, SNRPC, ALDOA, PTP4A1, HSPA5, ATP6V0C, YEATS4, MRPS21, PMEPA1, GNGT2, SDHD, SDC3, SAMSN1, PLD4, NRDC, EMC6, MRPL23, CIB1, ISY1, FAM117A, SEC22B, PTPRO, HMOX1, ZNRF2, MT-ND2, SF3B1, CSNK1D, SDC1, GET3, PRDX2, OLA1, FNBP4, NR4A2, RPL13, CHMP2A, JPT1, ACTN4, PAM16, TOMM22, MAP1LC3A, STXBP2, RPL35, NDUFV1, MRPS14, DSTN, BCKDK, RND3, BIN2, SCAMP2, PRPF40A, PPP1R15A, SYS1, ATP5MC3, LRRFIP2, PCNP, MEF2C, NME2, SMIM26, RPL22L1, CDC42EP4, RPS3, TAPBP, UBN1, KRCC1, DCTPP1, NDUFB11, BAG1, ATP5MC2, MKRN1, MRPS18C, ARL5B, MYADM, TWF2, EIF2S2, CD83, VAMP8, PDIA6, NDUFA6, CHTOP, S100A13, PHKG2, TAF1D, MAT2B, NOL7, DTYMK, ENSA, CDC37, CDKN2C, SPNS1, FBXO11, GSTO1, SHMT2, TRMT112, MTCH1, NDUFV3, CFL1, DDX5, SMC1A, CD7, NDFIP2, GGNBP2, SURF6, COPS9, CD14, SNRNP70, FYB1, CNN3, ZYX, CCT8, THOC7, RHOF, CIAO2A, FAM177A1, MRPS15, DENR, PAXX, NABP2, NFIL3, MPC2, CD9, EIF3G, SSBP4, UBE2A, TNRC6B, SHTN1, GSN, ZEB2, TIMP1, TNIP1, NTAN1, EIF6, ABI3, MAP3K8, TSC22D3, RFC4, CYBA, EEF1D, TREM1, GNG10, STK17B, CTSH, PBRM1, ALCAM, CSTB, FAM32A, DNAJC7, TANK, SPAG9, TUBA1B, SSB, ADGRG3, GNL3, SLC35B1, PLAC8, NDFIP1, TSLIG3C, MPHOSPH10, PARVB, EIF2S3, PFDN5, PDCD10, HM13, HSPA8, BCL7C, MGAT4A, YIPF1, PAPSS1, HYOU1, RPL5, ARID4A, RPSA, TCERG1, NDUFA3, PSMB6, PIGP, ANXA3, AK2, BLMH, COPS3, CYTIP, SSR1, GDI1, TRPV2, NDUFB8, PSMC1, TMCC3, JUNB, HMGB1, TDG, RPL15, MOB1A, CCZ1B, IGSF6, SNRPE, COX5A, CAMP, ARID1A, RPS6KA1, EZR, ETFA, TRAM1, ASB2, SUCLG1, POLR2F, UBE2N, PPP1R14B, FIBP, CWC15, ATP5PO, ATP6V0E1, ACOD1, CRIP1, IRF4, AFF4, SPCS3, CYTH1, PLAU, PSMB1, CWC25, LDLR, CLEC7A, ARFGAP3, DERA, ARHGAP15, FOLR2, CCT6A, SOD1, NUDT21, COPS4, C1QB, SRRM2, PDLIM1, POLR1H, SNX5, OGFRL1, SSRP1, DOT1L, SELENOS, FBXO9, MCTS1, PRMT1, PYGL, RBMS1, RAB11B, OSER1, DNAJB9, BSG, OASL, EIF4E2, CALM2, PFDN4, GSTM1, SMYD2, SLC75A1, RAC2, GMPR, PTPN7, RAB9A, POLDIP3, IGF1, CTBP1, NDUFA13, COXFA4, PPIB, SNRPF, EMC10, ANKRD17, HIRIP3, NUDT3, MT-ND3, COX6A1, ATP6V0A1, RAB2A, CYC1, PRDX5, IFITM2, FKBP3, PSMB10, RNH1, HES1, CCNG2, EMC7, PCGF5, GNA13, COPS5, OCIAD1, STK4, LIPA, PRKAB1, RBBP6, PLAUR, NUDT4, TKT, PLXND1, DCXR, GRK6, HSP90AA1, C1D, HNRNPR, HNRNPA3, XBP1, ITGB3BP, TMEM176A, DCTN3, HSBP1, PSMD14, BCL10, AMD1, NOP56, TMCO1, CMTM7, ZC3H13, COMMD1, AHNAK, DARS1, RGS2, SUB1, BCL3, TSG101, B3GALNT1, WDR1, SUPT5H, EIF3A, RPL41, GLOD4, GPI, STRN3, HNRNPUL1, RSL24D1, TCF25, USP18, MYO9B, SLC25A3, PUF60, TAF10, NEU1, MRPS26, HECA, RARA, NOCT, EMP3, REEP5, NFKBIZ, HNRNPU, ELAVL1, WDR26, TMED3, HIF1A, STOM, SP140, RASSF5, PSMD5, DUSP6, TMA7, SPTSSA, MANF, B3GNT2, IMP4, HNRNPDL, GYG1, ATG3, PFDN6, DHX36, NCF1, CISD1, DNASE2, MS4A3, FGL2, PAK1IP1, CTSA, CAB39, RANBP1, AKAP13, MAP3K2, UQCC3, ING2, RPL32, MED28, CCS, EIF2B2, TIAL1, KARS1, NPTN, HSPA1B, GLUL, AHSA1, FCGR2B, NPC2, DDIT4, CCT2, RRM1, NCF4, PHF5A, HIKESHI, CXCL16, COX19, ABCF1, FDPS, IER5L, ACER3, GABARAP, SQLE, SIK1, PTP4A2, GPX1, EPRS1, SNX11, PDCD6IP, PLK2, ZFAND5, PLA2G2D, NDUFB6, BLOC1S4, STAT3, GATM, TBC1D4, RAB8A, NAPA, ITM2B, PLEK, IVNS1ABP, PSMA2, DAPK3, PTPN6, U2AF1, CCDC88A, VPS28, PHC2, CASS4, DUSP1, RPS27L, ACTN1, NDUFA12, CCNI, GAR1, SLC4A7, FCER1G, RAB32, TAX1BP3, NDUFC1, OSTF1, TMED2, ATP5F1A, PRKAR1A, AP1S2, ISCA1, PMPCB, NXT1, SNRNP25, DDT, ACYP1, DAB2, CSF2RA, FERMT3, PNISR, SPNS3, PDIA3, TRIR, APRT, SDCBP, UCP2, ANXA6, ADORA2A, BCL2L1, ATOX1, FLI1, CDC14A, RPN1, RALB, CHI3L1, RHOG, FTL, RAD23A, STX7, SERTAD1, SAT1, MPC1, CCRL2, ARL6IP6, LSM3, YWHAH, BST2, SERINC2, ELOC, CCDC50, GNAI3, SF3B2, HEBP1, SMC6, STAT5A, TUBA1C, PRCP, PPIL1, AXL, PAIP2, RSRC2, DENND4A, BECN1, NOP16, ARHGAP22, SPCS2, PSMA5, ATP5MC1, CD47, DCUN1D5, DENND5A, HSPA2, PNRC1, UBQLN1, KHDRBS1, COX6C, MBD2, VIM, G0S2, LTA4H, RAB27A, ATP2A2, PUM2, RAP1A, PPIAL4D, SMDT1, CD200, PSMA3, ZBED5, ICAM2, KIF1B, ACTR2, PPP3R1, GRN, HP, RPL24, PSMA6, BASP1, RNF115, TEX261, LGALS3BP, G6PC3, BLVRA, SERINC3, PELI1, MRPL58, DPP4, UBC, KIF2A, RETN, KIF5B, LRPAP1, LRP10, COPZ1, GRPEL1, GABARAPL1, DNAJA2, ERP29, MOSPD2, OLFM4, PTPN18, TMEM256, IL17RA, SF1, ORAI2, RFTN1, NCOA7, NADK, TBXAS1, LAMTOR2, EIF4A3, SNN, PNP, HNRNPA2B1, RPL30, OGFR, COPB1, HMGN2, NEDD9, RBMXL1, RHEB, REXO2, MT-CO1, CIAO2B, SGK1, SIAH2, EIF3H, CLIC1, MRPS33, GTF2H5, ZC3H18, HTRA2, SMPDL3A, COPS6, RPL3, DKC1, MFSD1, TAX1BP1, SIGLEC10, CKLF, XRN2, ICAM1, TRIM27, ITGAX, RUNX3, CDC42SE2, HNRNPH1, DOCK8, C1QC, COX4I1, SLBP, ZMIZ2, NDUFB3, TRAF4, CHURC1, PPP1CA, RPL31, FBXO6, ARSB, G6PD, SELENOK, STOML2, ZNHIT1, PSEN2, TMEM11, CYBC1, NOTCH1, PPM1B, ERGIC3, TIMM13, RAMP3, TMBIM6, JUND, IER3, SFPQ, SLPI, LASP1, ATP5PD, ISG15, SELL, ERH, RPS11, RPL27A, NSD3, CDK9, SEC61B, ENO1, NFKBIB, ADSS2, LRG1, RPS28, TATDN2, LIMD2, GADD45A, CD82, FCGR3A, ANXA1, NDUFS2, APLP2, OAZ1, ATXN2L, SMARCE1, PTPA, ETV6, TMSB4X, TP53, UQCRFS1, RGS1, EPSTI1, KXD1, MTSS1, SEC11C, SNAPIN, CD274, LSM5, LPAR6, MFGE8, UQCR11, NCK1, SERPINB10, HAT1, DHRS7, AHCY, GCA, SAR1B, LMO4, ATF6B, MT-ND4, FIP1L1, BCAT1, CYB5A, DBI, STRAP, CHST12, GAPDH, PTGS2, MYL6, CD53, PTK2B, MAFB, NR4A3, IRAK2, DDX54, RBM42, PSMB4, CNPPD1, FGFR1OP2, AASDHPPT, AP1S1, SRP9, TRA2A, ATP5F1D, FGD2, MTDH, SPN, WASF2, NFE2, SMARCA5, COMT, TRAF1, MAP4K4, SF3B5, ENTPD1, CCND2, FMNL1, TMED9, PPP1CB, BIRC3, UQCRQ, NFE2L2, ERRFI1, RAB1A, BAZ1A, NFAT5, ARPC5, SSR3, PFKL, ARHGAP45, MAT2A, USF2, EIF3C, MEF2A, TF, RPS19, DDX42, EFHD2, GNA12, PDHA1, TMEM176B, NDUFS4, FDFT1, VBP1, KRTCAP2, TOMM6, BAX, ATP6V1C1, BAIAP2, DBNL, CD8A, S100A4, NAP1L1, SON, GDI2, RASSF2, ARL4A, MDH2, UFM1, LAPTM5, AARSD1, SH3GLB1, ACAT1, CD200R1, PSMC2, MACF1, RAB18, SPTBN1, NOP14, MYLIP, SFXN1, NRBP1, IL1B, CDKN1A, RPL11, PHPT1, RWDD1, NFKBIA, UBXN4, EIF4EBP1, EDF1, CERS5, PRRC2A, SVIP, UPF3B, TEC, RER1, FCGR1A, BRD4, H2AX, CYCS, GLRX3, DLGAP4, SGPL1, VMP1, PPP2CB, RAB10, SUCO, GHITM, PMAIP1, CBLB, IL1RN, NIPA2, POLR2E, TRA2B, TRAPPC2L, MAL, SWI5, PHB1, EIF3L, UBE2K, ZC3H12A, AP2M1, WASHC4, GID8, BOLA1, SRSF6, HSP90B1, TOR1A, SECISBP2, GFPT1, PSMD13, SYAP1, CCND1, ALPL, CHD4, GAMT, B4GALT6, MAPKAPK2, IDH2, S100A6, HSDL2, SRSF3, STXBP5, TLN1, RAB8B, TACC1, COX7A2L, BRK1, TM6SF1, MKKS, LAMP1, PTPN1, TIMELESS, DDX39B, NQO1, MOB3A, PARP1, H3-3B, VPS29, TXNRD1, UQCRH, NAA50, SPINT2, PPIG, SOWAHC, MGST2, HSP90AB1, SNRNP27, ITGB2, MBNL2, POU2F2, PTMA, VASP, PI16, TLNRD1, DEF6, RNF13, PPT1, GPSM3, SRSF11, ANP32E, RTN4, TUBB4B, COA3, TENT5C, YAF2, CCDC28B, HSD17B10, AIMP1, LAMTOR1, ATF4, MMP12, CD68, TSLIG1, RPS6KA5, SLC7A11, PDCL3, SUSD6, YIPF4, RPS4X, CERS2, FOS, PPP5C, MAP1LC3B, TMBIM4, ATP1B3, CFAP36, ITGAE, SF3B6, SLAMF9, PRDX1, COX8A, GADD45GIP1, PSMD1, RPL27, IMPDH2, SDF2, OAT, PPP2R2D, MDFIC, IL18, SNX18, SOCS1, ADCY6, DOK1, USP46, MIEN1, SREBF2, LEPROTL1, HNRNPM, HCST, FKBP8, NDUFA7, APEX1, PSMC4, MCM2, FYN, TXNDC17, BLOC1S2, ATP6AP1, DAZAP1, ATP2B1, WBP4, CPSF6, GLS, CDCA8, SLC2A1, BRMS1, APP, FIS1, COA8, SRP14, ALDH2, NMT1, GNB1, CNKSR3, HNRNPF, DNAJC9, CDC50A, DDX6, WSB1, ACIN1, ATP6AP2, VPS4B, RHOV, SLC71A1, RFC1, MED21, NINJ1, GADD45G, KLRC3, RPL7, EEF1B2, PSMC5, SH3KBP1, LAPTM4A, ERP44, PHLDA1, NR4A1, CREG1, DNAJB11, OLFM1, RPS17, LGALS9, HINT1, BNIP3, PRP4K, GPNMB, CARNMT1, COPE, VPS72, RPS6KA4, ETHE1, S100A10, LAMP2, RFC2, EMD, RBBP7, ASAP1, TEX264, SENP6, HSPD1, PLP2, PPIA, MGST1, RPL36, PDAP1, SARAF, CXCL2, TPM3, SZRD1, GPR171, PAFAH1B1, TPP1, CLEC4D, EGR1, NDUFB4, RSBN1L, LACTB, ATP2B4, ADAM19, CHCHD3, NDEL1, TOMM20, HNRNPK, SBDS, SLC30A4, DDX39A, HCK, SIVA1, RPL39, NABP1, ATP5F1E, JTB, TNFRSF11A, MRPS16, LUC7L3, LAGE3, FRG1, BRD1, RGS12, TAMALIN, MAP7D1, PGAM1, SPOP, H1-4, RGS3, MSMO1, LAP3, TSPO, MT-CO2, PGS1, DIAPH1, GALE, NT5C, GOT2, DNAJC19, VMA22, SMIM7, SDHAF1, ASAH1, ODC1, H3-3A, MRPL52, PSMA1, EID1, RPS21, FLNA, SLC15A3, CCAR1, PECR, PTBP1, TRAPPC3, SFR1, POLR2G, TBCA, ANXA2, B4GALNT1, GRAMD2B, GLIPR1, CDKN3, PAK1, RGS19, RBM8A, CISH, BOD1L1, USP32, LAMTOR4, TXNL1, HADHB, PIGT, BOLA2, UBA52, HMGCS1, IDI1, PPP1CC, SSR4, FNTA, COPS8, PRPF19, NDUFA9, IRF5, NUDCD2, CEBPZ, CLDND1, DDX24, TMEM160, YWHAQ, BLOC1S1, MSRB1, EIF5A, MCM7, PNKP, RABGAP1L, RPL17, PHB2, ITGA4, USP24, PEBP1, RACK1, KLF4, TUBB2A, CD40, COX14, CMTM6, TMEM63B, OTULINL, MRPL20, CARD9, DNAJB1, LXN, TPT1, BPTF, AAMP, CSRP1, ARPC3, TMEM59, RPLP1, RPE, CNPY2, NENF, PYCARD, TMEM128, PLEKHO1, SIRT2, YWHAE, NAMPT, LYN, PEA15, TTC1, PSAP, MRPL22, DPH3, N4BP1, MAP3K14, CCNG1, CD44, MCEMP1, RPL37A, LSM2, CAVIN1, KDELR1, PABPC4, PPP6R1, ZFP36L2, SDF4, CLPTM1L, SH3BGRL3, AP2S1, VDAC3, CCL2, H1-2, FSCN1, CTSL, THEMIS2, CCT3, LPXN, RBM17, SMAD7, MAX, ITGAD, ID1, HMGN3, RPL34, ARPC1A, DOK3, SRRM1, RAB3D, LILRB4, ELOVL1, NDUFAF8, USP14, ALOX5AP, ARL5C, ACP5, SPCS1, NDUFB2, MOB4, LDHC, UBXN1, PFDN1, WDFY4, EP400, CAPZA2, DNLZ, IFI30, WNK1, RBM47, FAU, PLBD2, STK16, ARL6IP1, METRNL, CKB, SMC2, FKBP2, RRM2, BZW1, DPF2, SCAND1, LPCAT3, GAS6, PSMC3, GNAI2, TRIB1, JMJD1C
